Paper: PMC6412522
Source: Rummagene, which extracts columns of genes from supplementary tables. Genes are given as human symbols even where the study used another organism, and not in the table's order.

Column: or-41-04-2194.nxml--Gene_symbol
Caption: it was removed from the molecular docking analysis. The docking results are presented in **Table IV**  Results of protein-ligand dockingCDK6RB1CAMK2GCAMK2BNRASPRKCBPDGFRA
Genes (7): CAMK2B, CAMK2G, NRAS, CDK6, PDGFRA, RB1, PRKCB
